Paper: PMC12661646 (part 7 of 11)
Gene lists read by software from the paper's tables and supplementary files (Rummagene). Names were converted to human gene symbols, whatever the organism studied; row order is not kept.

Column: dmm-18-052290-TableS5.xlsx-Table_S9_related_to_Fig5H-Unnamed_228; dmm-18-052290-TableS6.xlsx-Table_S9_related_to_Fig5H-Unnamed_228; dmm-18-052290-TableS7.xlsx-Table_S9_related_to_Fig5H-Unnamed_228; dmm-18-052290-TableS8.xlsx-Table_S9_related_to_Fig5H-Unnamed_228; dmm-18-052290-TableS9.xlsx-Table_S9_related_to_Fig5H-Unnamed_228
Genes (6): ASAP3, EBNA1BP2, FOLH1, SLFN12, THAP10, ZSCAN18

Column: dmm-18-052290-TableS5.xlsx-Table_S9_related_to_Fig5H-Unnamed_229; dmm-18-052290-TableS6.xlsx-Table_S9_related_to_Fig5H-Unnamed_229; dmm-18-052290-TableS7.xlsx-Table_S9_related_to_Fig5H-Unnamed_229; dmm-18-052290-TableS8.xlsx-Table_S9_related_to_Fig5H-Unnamed_229; dmm-18-052290-TableS9.xlsx-Table_S9_related_to_Fig5H-Unnamed_229
Genes (6): CCDC18, DNMT3B, FAAH, KCNA5, LRRN3, SEPHS1

Column: dmm-18-052290-TableS5.xlsx-Table_S9_related_to_Fig5H-Unnamed_230; dmm-18-052290-TableS6.xlsx-Table_S9_related_to_Fig5H-Unnamed_230; dmm-18-052290-TableS7.xlsx-Table_S9_related_to_Fig5H-Unnamed_230; dmm-18-052290-TableS8.xlsx-Table_S9_related_to_Fig5H-Unnamed_230; dmm-18-052290-TableS9.xlsx-Table_S9_related_to_Fig5H-Unnamed_230
Genes (6): CYSLTR1, GADD45G, HBQ1, HSD11B1, P4HA1, TPX2

Column: dmm-18-052290-TableS5.xlsx-Table_S9_related_to_Fig5H-Unnamed_231; dmm-18-052290-TableS6.xlsx-Table_S9_related_to_Fig5H-Unnamed_231; dmm-18-052290-TableS7.xlsx-Table_S9_related_to_Fig5H-Unnamed_231; dmm-18-052290-TableS8.xlsx-Table_S9_related_to_Fig5H-Unnamed_231; dmm-18-052290-TableS9.xlsx-Table_S9_related_to_Fig5H-Unnamed_231
Genes (5): CALY, CDKN2C, RCOR3, TMED2, VANGL1

Column: dmm-18-052290-TableS5.xlsx-Table_S9_related_to_Fig5H-Unnamed_232; dmm-18-052290-TableS6.xlsx-Table_S9_related_to_Fig5H-Unnamed_232; dmm-18-052290-TableS7.xlsx-Table_S9_related_to_Fig5H-Unnamed_232; dmm-18-052290-TableS8.xlsx-Table_S9_related_to_Fig5H-Unnamed_232; dmm-18-052290-TableS9.xlsx-Table_S9_related_to_Fig5H-Unnamed_232
Genes (6): ADGRG2, ARHGAP28, METTL26, RASSF8, TNNT2, ZW10

Column: dmm-18-052290-TableS5.xlsx-Table_S9_related_to_Fig5H-Unnamed_233; dmm-18-052290-TableS6.xlsx-Table_S9_related_to_Fig5H-Unnamed_233; dmm-18-052290-TableS7.xlsx-Table_S9_related_to_Fig5H-Unnamed_233; dmm-18-052290-TableS8.xlsx-Table_S9_related_to_Fig5H-Unnamed_233; dmm-18-052290-TableS9.xlsx-Table_S9_related_to_Fig5H-Unnamed_233
Genes (6): ATP10B, CETP, NMI, RBM4B, SMOX, ZNF317

Column: dmm-18-052290-TableS5.xlsx-Table_S9_related_to_Fig5H-Unnamed_234; dmm-18-052290-TableS6.xlsx-Table_S9_related_to_Fig5H-Unnamed_234; dmm-18-052290-TableS7.xlsx-Table_S9_related_to_Fig5H-Unnamed_234; dmm-18-052290-TableS8.xlsx-Table_S9_related_to_Fig5H-Unnamed_234; dmm-18-052290-TableS9.xlsx-Table_S9_related_to_Fig5H-Unnamed_234
Genes (6): CD34, MMP2, NSFL1C, PNCK, RAB38, SGIP1

Column: dmm-18-052290-TableS5.xlsx-Table_S9_related_to_Fig5H-Unnamed_235; dmm-18-052290-TableS6.xlsx-Table_S9_related_to_Fig5H-Unnamed_235; dmm-18-052290-TableS7.xlsx-Table_S9_related_to_Fig5H-Unnamed_235; dmm-18-052290-TableS8.xlsx-Table_S9_related_to_Fig5H-Unnamed_235; dmm-18-052290-TableS9.xlsx-Table_S9_related_to_Fig5H-Unnamed_235
Genes (6): ABCG2, DNPEP, LPCAT2, PLXNA3, SLC4A11, TLR6

Column: dmm-18-052290-TableS5.xlsx-Table_S9_related_to_Fig5H-Unnamed_236; dmm-18-052290-TableS6.xlsx-Table_S9_related_to_Fig5H-Unnamed_236; dmm-18-052290-TableS7.xlsx-Table_S9_related_to_Fig5H-Unnamed_236; dmm-18-052290-TableS8.xlsx-Table_S9_related_to_Fig5H-Unnamed_236; dmm-18-052290-TableS9.xlsx-Table_S9_related_to_Fig5H-Unnamed_236
Genes (6): CYB561D1, DUSP9, NID2, RAB3GAP2, RNF114, SLC8B1

Column: dmm-18-052290-TableS5.xlsx-Table_S9_related_to_Fig5H-Unnamed_237; dmm-18-052290-TableS6.xlsx-Table_S9_related_to_Fig5H-Unnamed_237; dmm-18-052290-TableS7.xlsx-Table_S9_related_to_Fig5H-Unnamed_237; dmm-18-052290-TableS8.xlsx-Table_S9_related_to_Fig5H-Unnamed_237; dmm-18-052290-TableS9.xlsx-Table_S9_related_to_Fig5H-Unnamed_237
Genes (6): DNM1L, PXN, RPS10, UGT8, WDR35, ZNF331

Column: dmm-18-052290-TableS5.xlsx-Table_S9_related_to_Fig5H-Unnamed_238; dmm-18-052290-TableS6.xlsx-Table_S9_related_to_Fig5H-Unnamed_238; dmm-18-052290-TableS7.xlsx-Table_S9_related_to_Fig5H-Unnamed_238; dmm-18-052290-TableS8.xlsx-Table_S9_related_to_Fig5H-Unnamed_238; dmm-18-052290-TableS9.xlsx-Table_S9_related_to_Fig5H-Unnamed_238
Genes (6): AKAP12, COL21A1, ERGIC2, GRAMD1A, KLF9, TMEM167A

Column: dmm-18-052290-TableS5.xlsx-Table_S9_related_to_Fig5H-Unnamed_239; dmm-18-052290-TableS6.xlsx-Table_S9_related_to_Fig5H-Unnamed_239; dmm-18-052290-TableS7.xlsx-Table_S9_related_to_Fig5H-Unnamed_239; dmm-18-052290-TableS8.xlsx-Table_S9_related_to_Fig5H-Unnamed_239; dmm-18-052290-TableS9.xlsx-Table_S9_related_to_Fig5H-Unnamed_239
Genes (6): CDKN1A, CPSF3, ETV4, FXYD3, GGT7, REM1

Column: dmm-18-052290-TableS5.xlsx-Table_S9_related_to_Fig5H-Unnamed_240; dmm-18-052290-TableS6.xlsx-Table_S9_related_to_Fig5H-Unnamed_240; dmm-18-052290-TableS7.xlsx-Table_S9_related_to_Fig5H-Unnamed_240; dmm-18-052290-TableS8.xlsx-Table_S9_related_to_Fig5H-Unnamed_240; dmm-18-052290-TableS9.xlsx-Table_S9_related_to_Fig5H-Unnamed_240
Genes (6): GALNT12, GAPT, GINS2, HEPH, KIF9, SOX4

Column: dmm-18-052290-TableS5.xlsx-Table_S9_related_to_Fig5H-Unnamed_241; dmm-18-052290-TableS6.xlsx-Table_S9_related_to_Fig5H-Unnamed_241; dmm-18-052290-TableS7.xlsx-Table_S9_related_to_Fig5H-Unnamed_241; dmm-18-052290-TableS8.xlsx-Table_S9_related_to_Fig5H-Unnamed_241; dmm-18-052290-TableS9.xlsx-Table_S9_related_to_Fig5H-Unnamed_241
Genes (6): A2M, CDIP1, EBF4, RLIM, RREB1, VPS4B

Column: dmm-18-052290-TableS5.xlsx-Table_S9_related_to_Fig5H-Unnamed_242; dmm-18-052290-TableS6.xlsx-Table_S9_related_to_Fig5H-Unnamed_242; dmm-18-052290-TableS7.xlsx-Table_S9_related_to_Fig5H-Unnamed_242; dmm-18-052290-TableS8.xlsx-Table_S9_related_to_Fig5H-Unnamed_242; dmm-18-052290-TableS9.xlsx-Table_S9_related_to_Fig5H-Unnamed_242
Genes (6): AHNAK, ANAPC5, ARL4D, BBOF1, DDX24, HAUS8

Column: dmm-18-052290-TableS5.xlsx-Table_S9_related_to_Fig5H-Unnamed_243; dmm-18-052290-TableS6.xlsx-Table_S9_related_to_Fig5H-Unnamed_243; dmm-18-052290-TableS7.xlsx-Table_S9_related_to_Fig5H-Unnamed_243; dmm-18-052290-TableS8.xlsx-Table_S9_related_to_Fig5H-Unnamed_243; dmm-18-052290-TableS9.xlsx-Table_S9_related_to_Fig5H-Unnamed_243
Genes (6): BCL11A, FAM194C, LRRN1, RCOR1, TMEM230, TMEM255A

Column: dmm-18-052290-TableS5.xlsx-Table_S9_related_to_Fig5H-Unnamed_244; dmm-18-052290-TableS6.xlsx-Table_S9_related_to_Fig5H-Unnamed_244; dmm-18-052290-TableS7.xlsx-Table_S9_related_to_Fig5H-Unnamed_244; dmm-18-052290-TableS8.xlsx-Table_S9_related_to_Fig5H-Unnamed_244; dmm-18-052290-TableS9.xlsx-Table_S9_related_to_Fig5H-Unnamed_244
Genes (6): BLVRB, CLEC14A, GOT1, KDM2B, NPHP4, SLC2A4RG

Column: dmm-18-052290-TableS5.xlsx-Table_S9_related_to_Fig5H-Unnamed_245; dmm-18-052290-TableS6.xlsx-Table_S9_related_to_Fig5H-Unnamed_245; dmm-18-052290-TableS7.xlsx-Table_S9_related_to_Fig5H-Unnamed_245; dmm-18-052290-TableS8.xlsx-Table_S9_related_to_Fig5H-Unnamed_245; dmm-18-052290-TableS9.xlsx-Table_S9_related_to_Fig5H-Unnamed_245
Genes (6): B3GNT8, BIRC5, CCNK, MOB3B, PRKAB2, PSD4

Column: dmm-18-052290-TableS5.xlsx-Table_S9_related_to_Fig5H-Unnamed_246; dmm-18-052290-TableS6.xlsx-Table_S9_related_to_Fig5H-Unnamed_246; dmm-18-052290-TableS7.xlsx-Table_S9_related_to_Fig5H-Unnamed_246; dmm-18-052290-TableS8.xlsx-Table_S9_related_to_Fig5H-Unnamed_246; dmm-18-052290-TableS9.xlsx-Table_S9_related_to_Fig5H-Unnamed_246
Genes (6): FBXO39, NUDC, PCMT1, SPTLC1, VASP, ZNF304

Column: dmm-18-052290-TableS5.xlsx-Table_S9_related_to_Fig5H-Unnamed_247; dmm-18-052290-TableS6.xlsx-Table_S9_related_to_Fig5H-Unnamed_247; dmm-18-052290-TableS7.xlsx-Table_S9_related_to_Fig5H-Unnamed_247; dmm-18-052290-TableS8.xlsx-Table_S9_related_to_Fig5H-Unnamed_247; dmm-18-052290-TableS9.xlsx-Table_S9_related_to_Fig5H-Unnamed_247
Genes (6): ICAM1, IFI6, LGALS3, PCBP4, SEC16B, TBL1XR1

Column: dmm-18-052290-TableS5.xlsx-Table_S9_related_to_Fig5H-Unnamed_248; dmm-18-052290-TableS6.xlsx-Table_S9_related_to_Fig5H-Unnamed_248; dmm-18-052290-TableS7.xlsx-Table_S9_related_to_Fig5H-Unnamed_248; dmm-18-052290-TableS8.xlsx-Table_S9_related_to_Fig5H-Unnamed_248; dmm-18-052290-TableS9.xlsx-Table_S9_related_to_Fig5H-Unnamed_248
Genes (6): DNAJC28, ELK1, ENY2, MRPS33, PPARG, TFAP4

Column: dmm-18-052290-TableS5.xlsx-Table_S9_related_to_Fig5H-Unnamed_249; dmm-18-052290-TableS6.xlsx-Table_S9_related_to_Fig5H-Unnamed_249; dmm-18-052290-TableS7.xlsx-Table_S9_related_to_Fig5H-Unnamed_249; dmm-18-052290-TableS8.xlsx-Table_S9_related_to_Fig5H-Unnamed_249; dmm-18-052290-TableS9.xlsx-Table_S9_related_to_Fig5H-Unnamed_249
Genes (6): CLUH, IQSEC3, KCNG2, NDUFB2, RAP1B, RBM27

Column: dmm-18-052290-TableS5.xlsx-Table_S9_related_to_Fig5H-Unnamed_250; dmm-18-052290-TableS6.xlsx-Table_S9_related_to_Fig5H-Unnamed_250; dmm-18-052290-TableS7.xlsx-Table_S9_related_to_Fig5H-Unnamed_250; dmm-18-052290-TableS8.xlsx-Table_S9_related_to_Fig5H-Unnamed_250; dmm-18-052290-TableS9.xlsx-Table_S9_related_to_Fig5H-Unnamed_250
Genes (6): CHI3L1, LRRC61, NR2C1, SLC26A4, STRN4, ZNF552

Column: dmm-18-052290-TableS5.xlsx-Table_S9_related_to_Fig5H-Unnamed_251; dmm-18-052290-TableS6.xlsx-Table_S9_related_to_Fig5H-Unnamed_251; dmm-18-052290-TableS7.xlsx-Table_S9_related_to_Fig5H-Unnamed_251; dmm-18-052290-TableS8.xlsx-Table_S9_related_to_Fig5H-Unnamed_251; dmm-18-052290-TableS9.xlsx-Table_S9_related_to_Fig5H-Unnamed_251
Genes (6): BEX2, GIMAP7, GNPTG, ITGA6, POR, PTK2B

Column: dmm-18-052290-TableS5.xlsx-Table_S9_related_to_Fig5H-Unnamed_252; dmm-18-052290-TableS6.xlsx-Table_S9_related_to_Fig5H-Unnamed_252; dmm-18-052290-TableS7.xlsx-Table_S9_related_to_Fig5H-Unnamed_252; dmm-18-052290-TableS8.xlsx-Table_S9_related_to_Fig5H-Unnamed_252; dmm-18-052290-TableS9.xlsx-Table_S9_related_to_Fig5H-Unnamed_252
Genes (6): APOBEC3F, CERS4, LDB3, LDLRAD3, MACROD1, MAP3K20

Column: dmm-18-052290-TableS5.xlsx-Table_S9_related_to_Fig5H-Unnamed_253; dmm-18-052290-TableS6.xlsx-Table_S9_related_to_Fig5H-Unnamed_253; dmm-18-052290-TableS7.xlsx-Table_S9_related_to_Fig5H-Unnamed_253; dmm-18-052290-TableS8.xlsx-Table_S9_related_to_Fig5H-Unnamed_253; dmm-18-052290-TableS9.xlsx-Table_S9_related_to_Fig5H-Unnamed_253
Genes (6): ALKBH5, BTG1, CDHR3, GATA2, MCOLN1, NECAB1

Column: dmm-18-052290-TableS5.xlsx-Table_S9_related_to_Fig5H-Unnamed_254; dmm-18-052290-TableS6.xlsx-Table_S9_related_to_Fig5H-Unnamed_254; dmm-18-052290-TableS7.xlsx-Table_S9_related_to_Fig5H-Unnamed_254; dmm-18-052290-TableS8.xlsx-Table_S9_related_to_Fig5H-Unnamed_254; dmm-18-052290-TableS9.xlsx-Table_S9_related_to_Fig5H-Unnamed_254
Genes (6): DUSP26, EXOC1, FOXS1, NLRP1, SMO, SPRYD7

Column: dmm-18-052290-TableS5.xlsx-Table_S9_related_to_Fig5H-Unnamed_255; dmm-18-052290-TableS6.xlsx-Table_S9_related_to_Fig5H-Unnamed_255; dmm-18-052290-TableS7.xlsx-Table_S9_related_to_Fig5H-Unnamed_255; dmm-18-052290-TableS8.xlsx-Table_S9_related_to_Fig5H-Unnamed_255; dmm-18-052290-TableS9.xlsx-Table_S9_related_to_Fig5H-Unnamed_255
Genes (6): ATOH7, HERC2, OPTN, TF, WNT2B, ZC3HC1

Column: dmm-18-052290-TableS5.xlsx-Table_S9_related_to_Fig5H-Unnamed_256; dmm-18-052290-TableS6.xlsx-Table_S9_related_to_Fig5H-Unnamed_256; dmm-18-052290-TableS7.xlsx-Table_S9_related_to_Fig5H-Unnamed_256; dmm-18-052290-TableS8.xlsx-Table_S9_related_to_Fig5H-Unnamed_256; dmm-18-052290-TableS9.xlsx-Table_S9_related_to_Fig5H-Unnamed_256
Genes (5): ITIH5, LPIN1, MYH7, PALLD, SLC7A8

Column: dmm-18-052290-TableS5.xlsx-Table_S9_related_to_Fig5H-Unnamed_257; dmm-18-052290-TableS6.xlsx-Table_S9_related_to_Fig5H-Unnamed_257; dmm-18-052290-TableS7.xlsx-Table_S9_related_to_Fig5H-Unnamed_257; dmm-18-052290-TableS8.xlsx-Table_S9_related_to_Fig5H-Unnamed_257; dmm-18-052290-TableS9.xlsx-Table_S9_related_to_Fig5H-Unnamed_257
Genes (6): ANKRD16, CAPN3, KBTBD4, PRF1, SLC22A17, TEP1

Column: dmm-18-052290-TableS5.xlsx-Table_S9_related_to_Fig5H-Unnamed_258; dmm-18-052290-TableS6.xlsx-Table_S9_related_to_Fig5H-Unnamed_258; dmm-18-052290-TableS7.xlsx-Table_S9_related_to_Fig5H-Unnamed_258; dmm-18-052290-TableS8.xlsx-Table_S9_related_to_Fig5H-Unnamed_258; dmm-18-052290-TableS9.xlsx-Table_S9_related_to_Fig5H-Unnamed_258
Genes (6): COL9A3, DZIP1, FOXJ1, HNRNPC, PLP1, ZFP3

Column: dmm-18-052290-TableS5.xlsx-Table_S9_related_to_Fig5H-Unnamed_259; dmm-18-052290-TableS6.xlsx-Table_S9_related_to_Fig5H-Unnamed_259; dmm-18-052290-TableS7.xlsx-Table_S9_related_to_Fig5H-Unnamed_259; dmm-18-052290-TableS8.xlsx-Table_S9_related_to_Fig5H-Unnamed_259; dmm-18-052290-TableS9.xlsx-Table_S9_related_to_Fig5H-Unnamed_259
Genes (6): ARHGEF6, CMTR2, NAA35, RFFL, SLC36A1, TBX15

Column: dmm-18-052290-TableS5.xlsx-Table_S9_related_to_Fig5H-Unnamed_260; dmm-18-052290-TableS6.xlsx-Table_S9_related_to_Fig5H-Unnamed_260; dmm-18-052290-TableS7.xlsx-Table_S9_related_to_Fig5H-Unnamed_260; dmm-18-052290-TableS8.xlsx-Table_S9_related_to_Fig5H-Unnamed_260; dmm-18-052290-TableS9.xlsx-Table_S9_related_to_Fig5H-Unnamed_260
Genes (6): EZR, FBXO21, KCNS1, LRRC75A, MAP7D3, XYLB

Column: dmm-18-052290-TableS5.xlsx-Table_S9_related_to_Fig5H-Unnamed_261; dmm-18-052290-TableS6.xlsx-Table_S9_related_to_Fig5H-Unnamed_261; dmm-18-052290-TableS7.xlsx-Table_S9_related_to_Fig5H-Unnamed_261; dmm-18-052290-TableS8.xlsx-Table_S9_related_to_Fig5H-Unnamed_261; dmm-18-052290-TableS9.xlsx-Table_S9_related_to_Fig5H-Unnamed_261
Genes (6): ARFGEF2, CLSPN, MAP3K1, NXNL2, P2RY13, TMEM243

Column: dmm-18-052290-TableS5.xlsx-Table_S9_related_to_Fig5H-Unnamed_262; dmm-18-052290-TableS6.xlsx-Table_S9_related_to_Fig5H-Unnamed_262; dmm-18-052290-TableS7.xlsx-Table_S9_related_to_Fig5H-Unnamed_262; dmm-18-052290-TableS8.xlsx-Table_S9_related_to_Fig5H-Unnamed_262; dmm-18-052290-TableS9.xlsx-Table_S9_related_to_Fig5H-Unnamed_262
Genes (6): DPYSL2, EDN3, HILPDA, IBA57, PTGS1, SAT1

Column: dmm-18-052290-TableS5.xlsx-Table_S9_related_to_Fig5H-Unnamed_263; dmm-18-052290-TableS6.xlsx-Table_S9_related_to_Fig5H-Unnamed_263; dmm-18-052290-TableS7.xlsx-Table_S9_related_to_Fig5H-Unnamed_263; dmm-18-052290-TableS8.xlsx-Table_S9_related_to_Fig5H-Unnamed_263; dmm-18-052290-TableS9.xlsx-Table_S9_related_to_Fig5H-Unnamed_263
Genes (6): ACVR1B, BLNK, NECTIN2, PEPD, TGFB2, UBA7

Column: dmm-18-052290-TableS5.xlsx-Table_S9_related_to_Fig5H-Unnamed_264; dmm-18-052290-TableS6.xlsx-Table_S9_related_to_Fig5H-Unnamed_264; dmm-18-052290-TableS7.xlsx-Table_S9_related_to_Fig5H-Unnamed_264; dmm-18-052290-TableS8.xlsx-Table_S9_related_to_Fig5H-Unnamed_264; dmm-18-052290-TableS9.xlsx-Table_S9_related_to_Fig5H-Unnamed_264
Genes (6): APOE, GPATCH2, KLHDC3, KLHL36, RWDD4, TREM2

Column: dmm-18-052290-TableS5.xlsx-Table_S9_related_to_Fig5H-Unnamed_265; dmm-18-052290-TableS6.xlsx-Table_S9_related_to_Fig5H-Unnamed_265; dmm-18-052290-TableS7.xlsx-Table_S9_related_to_Fig5H-Unnamed_265; dmm-18-052290-TableS8.xlsx-Table_S9_related_to_Fig5H-Unnamed_265; dmm-18-052290-TableS9.xlsx-Table_S9_related_to_Fig5H-Unnamed_265
Genes (6): ACTL10, APOC1, FBXL8, IL12RB1, RIOK1, UPRT

Column: dmm-18-052290-TableS5.xlsx-Table_S9_related_to_Fig5H-Unnamed_266; dmm-18-052290-TableS6.xlsx-Table_S9_related_to_Fig5H-Unnamed_266; dmm-18-052290-TableS7.xlsx-Table_S9_related_to_Fig5H-Unnamed_266; dmm-18-052290-TableS8.xlsx-Table_S9_related_to_Fig5H-Unnamed_266; dmm-18-052290-TableS9.xlsx-Table_S9_related_to_Fig5H-Unnamed_266
Genes (6): CRAT, GADD45G, NRN1, RABIF, SCD, SLC9A5

Column: dmm-18-052290-TableS5.xlsx-Table_S9_related_to_Fig5H-Unnamed_267; dmm-18-052290-TableS6.xlsx-Table_S9_related_to_Fig5H-Unnamed_267; dmm-18-052290-TableS7.xlsx-Table_S9_related_to_Fig5H-Unnamed_267; dmm-18-052290-TableS8.xlsx-Table_S9_related_to_Fig5H-Unnamed_267; dmm-18-052290-TableS9.xlsx-Table_S9_related_to_Fig5H-Unnamed_267
Genes (6): GPNMB, LRCH2, NANS, SETD1A, TMEM121B, TMTC4

Column: dmm-18-052290-TableS5.xlsx-Table_S9_related_to_Fig5H-Unnamed_268; dmm-18-052290-TableS6.xlsx-Table_S9_related_to_Fig5H-Unnamed_268; dmm-18-052290-TableS7.xlsx-Table_S9_related_to_Fig5H-Unnamed_268; dmm-18-052290-TableS8.xlsx-Table_S9_related_to_Fig5H-Unnamed_268; dmm-18-052290-TableS9.xlsx-Table_S9_related_to_Fig5H-Unnamed_268
Genes (6): BCL7C, CCDC125, GPCPD1, SAFB2, TBC1D2, TMOD1

Column: dmm-18-052290-TableS5.xlsx-Table_S9_related_to_Fig5H-Unnamed_269; dmm-18-052290-TableS6.xlsx-Table_S9_related_to_Fig5H-Unnamed_269; dmm-18-052290-TableS7.xlsx-Table_S9_related_to_Fig5H-Unnamed_269; dmm-18-052290-TableS8.xlsx-Table_S9_related_to_Fig5H-Unnamed_269; dmm-18-052290-TableS9.xlsx-Table_S9_related_to_Fig5H-Unnamed_269
Genes (6): CBARP, DTD1, KLRC4, RPL36, WHRN, ZNF189

Column: dmm-18-052290-TableS5.xlsx-Table_S9_related_to_Fig5H-Unnamed_270; dmm-18-052290-TableS6.xlsx-Table_S9_related_to_Fig5H-Unnamed_270; dmm-18-052290-TableS7.xlsx-Table_S9_related_to_Fig5H-Unnamed_270; dmm-18-052290-TableS8.xlsx-Table_S9_related_to_Fig5H-Unnamed_270; dmm-18-052290-TableS9.xlsx-Table_S9_related_to_Fig5H-Unnamed_270
Genes (6): BST2, IKZF5, TMEM50A, TMX4, USP20, ZDHHC8

Column: dmm-18-052290-TableS5.xlsx-Table_S9_related_to_Fig5H-Unnamed_271; dmm-18-052290-TableS6.xlsx-Table_S9_related_to_Fig5H-Unnamed_271; dmm-18-052290-TableS7.xlsx-Table_S9_related_to_Fig5H-Unnamed_271; dmm-18-052290-TableS8.xlsx-Table_S9_related_to_Fig5H-Unnamed_271; dmm-18-052290-TableS9.xlsx-Table_S9_related_to_Fig5H-Unnamed_271
Genes (6): COLGALT1, CYTH4, NRSN2, OLFML1, RPL35, SORBS1

Column: dmm-18-052290-TableS5.xlsx-Table_S9_related_to_Fig5H-Unnamed_272; dmm-18-052290-TableS6.xlsx-Table_S9_related_to_Fig5H-Unnamed_272; dmm-18-052290-TableS7.xlsx-Table_S9_related_to_Fig5H-Unnamed_272; dmm-18-052290-TableS8.xlsx-Table_S9_related_to_Fig5H-Unnamed_272; dmm-18-052290-TableS9.xlsx-Table_S9_related_to_Fig5H-Unnamed_272
Genes (6): HELZ2, KMT5A, MFNG, MYO3A, PCSK2, POLR1E

Column: dmm-18-052290-TableS5.xlsx-Table_S9_related_to_Fig5H-Unnamed_273; dmm-18-052290-TableS6.xlsx-Table_S9_related_to_Fig5H-Unnamed_273; dmm-18-052290-TableS7.xlsx-Table_S9_related_to_Fig5H-Unnamed_273; dmm-18-052290-TableS8.xlsx-Table_S9_related_to_Fig5H-Unnamed_273; dmm-18-052290-TableS9.xlsx-Table_S9_related_to_Fig5H-Unnamed_273
Genes (6): ADAP2, ARMCX5, FKBP5, HIRA, PIM1, SESN2

Column: dmm-18-052290-TableS5.xlsx-Table_S9_related_to_Fig5H-Unnamed_274; dmm-18-052290-TableS6.xlsx-Table_S9_related_to_Fig5H-Unnamed_274; dmm-18-052290-TableS7.xlsx-Table_S9_related_to_Fig5H-Unnamed_274; dmm-18-052290-TableS8.xlsx-Table_S9_related_to_Fig5H-Unnamed_274; dmm-18-052290-TableS9.xlsx-Table_S9_related_to_Fig5H-Unnamed_274
Genes (6): AKAP12, LPAR5, NARS2, PSMB2, SH3BP1, SRPK1

Column: dmm-18-052290-TableS5.xlsx-Table_S9_related_to_Fig5H-Unnamed_275; dmm-18-052290-TableS6.xlsx-Table_S9_related_to_Fig5H-Unnamed_275; dmm-18-052290-TableS7.xlsx-Table_S9_related_to_Fig5H-Unnamed_275; dmm-18-052290-TableS8.xlsx-Table_S9_related_to_Fig5H-Unnamed_275; dmm-18-052290-TableS9.xlsx-Table_S9_related_to_Fig5H-Unnamed_275
Genes (6): BECN1, C1QL1, CRYBB1, FMNL1, HSP90AB1, RABGGTB

Column: dmm-18-052290-TableS5.xlsx-Table_S9_related_to_Fig5H-Unnamed_276; dmm-18-052290-TableS6.xlsx-Table_S9_related_to_Fig5H-Unnamed_276; dmm-18-052290-TableS7.xlsx-Table_S9_related_to_Fig5H-Unnamed_276; dmm-18-052290-TableS8.xlsx-Table_S9_related_to_Fig5H-Unnamed_276; dmm-18-052290-TableS9.xlsx-Table_S9_related_to_Fig5H-Unnamed_276
Genes (6): CDC5L, MICALL1, NFATC1, PLEKHG3, RBP4, TMEM106A

Column: dmm-18-052290-TableS5.xlsx-Table_S9_related_to_Fig5H-Unnamed_277; dmm-18-052290-TableS6.xlsx-Table_S9_related_to_Fig5H-Unnamed_277; dmm-18-052290-TableS7.xlsx-Table_S9_related_to_Fig5H-Unnamed_277; dmm-18-052290-TableS8.xlsx-Table_S9_related_to_Fig5H-Unnamed_277; dmm-18-052290-TableS9.xlsx-Table_S9_related_to_Fig5H-Unnamed_277
Genes (6): ANXA7, GFPT2, HNRNPH3, NOTUM, RASL10A, YEATS4

Column: dmm-18-052290-TableS5.xlsx-Table_S9_related_to_Fig5H-Unnamed_278; dmm-18-052290-TableS6.xlsx-Table_S9_related_to_Fig5H-Unnamed_278; dmm-18-052290-TableS7.xlsx-Table_S9_related_to_Fig5H-Unnamed_278; dmm-18-052290-TableS8.xlsx-Table_S9_related_to_Fig5H-Unnamed_278; dmm-18-052290-TableS9.xlsx-Table_S9_related_to_Fig5H-Unnamed_278
Genes (5): CHKB, IFT74, KRT33B, STAT4, TUBA4A

Column: dmm-18-052290-TableS5.xlsx-Table_S9_related_to_Fig5H-Unnamed_279; dmm-18-052290-TableS6.xlsx-Table_S9_related_to_Fig5H-Unnamed_279; dmm-18-052290-TableS7.xlsx-Table_S9_related_to_Fig5H-Unnamed_279; dmm-18-052290-TableS8.xlsx-Table_S9_related_to_Fig5H-Unnamed_279; dmm-18-052290-TableS9.xlsx-Table_S9_related_to_Fig5H-Unnamed_279
Genes (6): CCDC136, N4BP2L1, PCSK5, PDGFB, PRKAB2, ZNRF1

Column: dmm-18-052290-TableS5.xlsx-Table_S9_related_to_Fig5H-Unnamed_280; dmm-18-052290-TableS6.xlsx-Table_S9_related_to_Fig5H-Unnamed_280; dmm-18-052290-TableS7.xlsx-Table_S9_related_to_Fig5H-Unnamed_280; dmm-18-052290-TableS8.xlsx-Table_S9_related_to_Fig5H-Unnamed_280; dmm-18-052290-TableS9.xlsx-Table_S9_related_to_Fig5H-Unnamed_280
Genes (6): HSD3B7, LMBR1L, RHPN2, RNASE1, SYNGR1, ZNF397

Column: dmm-18-052290-TableS5.xlsx-Table_S9_related_to_Fig5H-Unnamed_281; dmm-18-052290-TableS6.xlsx-Table_S9_related_to_Fig5H-Unnamed_281; dmm-18-052290-TableS7.xlsx-Table_S9_related_to_Fig5H-Unnamed_281; dmm-18-052290-TableS8.xlsx-Table_S9_related_to_Fig5H-Unnamed_281; dmm-18-052290-TableS9.xlsx-Table_S9_related_to_Fig5H-Unnamed_281
Genes (6): GCH1, HNRNPM, ITFG1, RAB20, SLC25A17, ZNF546

Column: dmm-18-052290-TableS5.xlsx-Table_S9_related_to_Fig5H-Unnamed_282; dmm-18-052290-TableS6.xlsx-Table_S9_related_to_Fig5H-Unnamed_282; dmm-18-052290-TableS7.xlsx-Table_S9_related_to_Fig5H-Unnamed_282; dmm-18-052290-TableS8.xlsx-Table_S9_related_to_Fig5H-Unnamed_282; dmm-18-052290-TableS9.xlsx-Table_S9_related_to_Fig5H-Unnamed_282
Genes (6): ASH2L, GADD45B, LGALS3, RBX1, SORD, SPRY4

Column: dmm-18-052290-TableS5.xlsx-Table_S9_related_to_Fig5H-Unnamed_283; dmm-18-052290-TableS6.xlsx-Table_S9_related_to_Fig5H-Unnamed_283; dmm-18-052290-TableS7.xlsx-Table_S9_related_to_Fig5H-Unnamed_283; dmm-18-052290-TableS8.xlsx-Table_S9_related_to_Fig5H-Unnamed_283; dmm-18-052290-TableS9.xlsx-Table_S9_related_to_Fig5H-Unnamed_283
Genes (6): HAPLN3, MAS1, MKNK2, SDR39U1, SRSF10, TRIM21

Column: dmm-18-052290-TableS5.xlsx-Table_S9_related_to_Fig5H-Unnamed_284; dmm-18-052290-TableS6.xlsx-Table_S9_related_to_Fig5H-Unnamed_284; dmm-18-052290-TableS7.xlsx-Table_S9_related_to_Fig5H-Unnamed_284; dmm-18-052290-TableS8.xlsx-Table_S9_related_to_Fig5H-Unnamed_284; dmm-18-052290-TableS9.xlsx-Table_S9_related_to_Fig5H-Unnamed_284
Genes (6): FCHO1, GZMH, RHCG, SMARCB1, TRIM5, ZNF124

Column: dmm-18-052290-TableS5.xlsx-Table_S9_related_to_Fig5H-Unnamed_285; dmm-18-052290-TableS6.xlsx-Table_S9_related_to_Fig5H-Unnamed_285; dmm-18-052290-TableS7.xlsx-Table_S9_related_to_Fig5H-Unnamed_285; dmm-18-052290-TableS8.xlsx-Table_S9_related_to_Fig5H-Unnamed_285; dmm-18-052290-TableS9.xlsx-Table_S9_related_to_Fig5H-Unnamed_285
Genes (6): ATG4D, GGT5, GZMB, RAMP1, RUMY1, UNC45A

Column: dmm-18-052290-TableS5.xlsx-Table_S9_related_to_Fig5H-Unnamed_286; dmm-18-052290-TableS6.xlsx-Table_S9_related_to_Fig5H-Unnamed_286; dmm-18-052290-TableS7.xlsx-Table_S9_related_to_Fig5H-Unnamed_286; dmm-18-052290-TableS8.xlsx-Table_S9_related_to_Fig5H-Unnamed_286; dmm-18-052290-TableS9.xlsx-Table_S9_related_to_Fig5H-Unnamed_286
Genes (6): AP4S1, CACNA1H, KATNB1, PRRG1, TBC1D14, YPEL1

Column: dmm-18-052290-TableS5.xlsx-Table_S9_related_to_Fig5H-Unnamed_287; dmm-18-052290-TableS6.xlsx-Table_S9_related_to_Fig5H-Unnamed_287; dmm-18-052290-TableS7.xlsx-Table_S9_related_to_Fig5H-Unnamed_287; dmm-18-052290-TableS8.xlsx-Table_S9_related_to_Fig5H-Unnamed_287; dmm-18-052290-TableS9.xlsx-Table_S9_related_to_Fig5H-Unnamed_287
Genes (5): COX4I2, MATN2, MED9, PRODH, SOS2

Column: dmm-18-052290-TableS5.xlsx-Table_S9_related_to_Fig5H-Unnamed_288; dmm-18-052290-TableS6.xlsx-Table_S9_related_to_Fig5H-Unnamed_288; dmm-18-052290-TableS7.xlsx-Table_S9_related_to_Fig5H-Unnamed_288; dmm-18-052290-TableS8.xlsx-Table_S9_related_to_Fig5H-Unnamed_288; dmm-18-052290-TableS9.xlsx-Table_S9_related_to_Fig5H-Unnamed_288
Genes (6): ARHGEF9, GCAT, GSTZ1, MAFG, PELP1, SLC41A1

Column: dmm-18-052290-TableS5.xlsx-Table_S9_related_to_Fig5H-Unnamed_289; dmm-18-052290-TableS6.xlsx-Table_S9_related_to_Fig5H-Unnamed_289; dmm-18-052290-TableS7.xlsx-Table_S9_related_to_Fig5H-Unnamed_289; dmm-18-052290-TableS8.xlsx-Table_S9_related_to_Fig5H-Unnamed_289; dmm-18-052290-TableS9.xlsx-Table_S9_related_to_Fig5H-Unnamed_289
Genes (6): ASGR1, ATP6V1E1, DICER1, GAL3ST4, SPART, TTC28

Column: dmm-18-052290-TableS5.xlsx-Table_S9_related_to_Fig5H-Unnamed_290; dmm-18-052290-TableS6.xlsx-Table_S9_related_to_Fig5H-Unnamed_290; dmm-18-052290-TableS7.xlsx-Table_S9_related_to_Fig5H-Unnamed_290; dmm-18-052290-TableS8.xlsx-Table_S9_related_to_Fig5H-Unnamed_290; dmm-18-052290-TableS9.xlsx-Table_S9_related_to_Fig5H-Unnamed_290
Genes (6): DYM, EFS, HACL1, KDELR3, MORC4, SPN

Column: dmm-18-052290-TableS5.xlsx-Table_S9_related_to_Fig5H-Unnamed_291; dmm-18-052290-TableS6.xlsx-Table_S9_related_to_Fig5H-Unnamed_291; dmm-18-052290-TableS7.xlsx-Table_S9_related_to_Fig5H-Unnamed_291; dmm-18-052290-TableS8.xlsx-Table_S9_related_to_Fig5H-Unnamed_291; dmm-18-052290-TableS9.xlsx-Table_S9_related_to_Fig5H-Unnamed_291
Genes (6): BTG1, CINP, GTPBP1, IGFBP4, MPEG1, RFTN1

Column: dmm-18-052290-TableS5.xlsx-Table_S9_related_to_Fig5H-Unnamed_292; dmm-18-052290-TableS6.xlsx-Table_S9_related_to_Fig5H-Unnamed_292; dmm-18-052290-TableS7.xlsx-Table_S9_related_to_Fig5H-Unnamed_292; dmm-18-052290-TableS8.xlsx-Table_S9_related_to_Fig5H-Unnamed_292; dmm-18-052290-TableS9.xlsx-Table_S9_related_to_Fig5H-Unnamed_292
Genes (6): MISP3, PROCR, SERPINB2, SLC6A6, SWAP70, TIMP3

Column: dmm-18-052290-TableS5.xlsx-Table_S9_related_to_Fig5H-Unnamed_293; dmm-18-052290-TableS6.xlsx-Table_S9_related_to_Fig5H-Unnamed_293; dmm-18-052290-TableS7.xlsx-Table_S9_related_to_Fig5H-Unnamed_293; dmm-18-052290-TableS8.xlsx-Table_S9_related_to_Fig5H-Unnamed_293; dmm-18-052290-TableS9.xlsx-Table_S9_related_to_Fig5H-Unnamed_293
Genes (6): AKT1, CYB5R3, KCNC3, OCLN, SBF2, SGK2

Column: dmm-18-052290-TableS5.xlsx-Table_S9_related_to_Fig5H-Unnamed_294; dmm-18-052290-TableS6.xlsx-Table_S9_related_to_Fig5H-Unnamed_294; dmm-18-052290-TableS7.xlsx-Table_S9_related_to_Fig5H-Unnamed_294; dmm-18-052290-TableS8.xlsx-Table_S9_related_to_Fig5H-Unnamed_294; dmm-18-052290-TableS9.xlsx-Table_S9_related_to_Fig5H-Unnamed_294
Genes (6): CD180, NDRG3, PACSIN2, RCN3, TUBG1, ZNF181

Column: dmm-18-052290-TableS5.xlsx-Table_S9_related_to_Fig5H-Unnamed_295; dmm-18-052290-TableS6.xlsx-Table_S9_related_to_Fig5H-Unnamed_295; dmm-18-052290-TableS7.xlsx-Table_S9_related_to_Fig5H-Unnamed_295; dmm-18-052290-TableS8.xlsx-Table_S9_related_to_Fig5H-Unnamed_295; dmm-18-052290-TableS9.xlsx-Table_S9_related_to_Fig5H-Unnamed_295
Genes (6): ACLY, IRAK2, MRGBP, PLCG2, RERE, TOM1

Column: dmm-18-052290-TableS5.xlsx-Table_S9_related_to_Fig5H-Unnamed_296; dmm-18-052290-TableS6.xlsx-Table_S9_related_to_Fig5H-Unnamed_296; dmm-18-052290-TableS7.xlsx-Table_S9_related_to_Fig5H-Unnamed_296; dmm-18-052290-TableS8.xlsx-Table_S9_related_to_Fig5H-Unnamed_296; dmm-18-052290-TableS9.xlsx-Table_S9_related_to_Fig5H-Unnamed_296
Genes (6): COL20A1, LPIN1, PEX14, TFDP1, TMEM204, ZMAT5

Column: dmm-18-052290-TableS5.xlsx-Table_S9_related_to_Fig5H-Unnamed_297; dmm-18-052290-TableS6.xlsx-Table_S9_related_to_Fig5H-Unnamed_297; dmm-18-052290-TableS7.xlsx-Table_S9_related_to_Fig5H-Unnamed_297; dmm-18-052290-TableS8.xlsx-Table_S9_related_to_Fig5H-Unnamed_297; dmm-18-052290-TableS9.xlsx-Table_S9_related_to_Fig5H-Unnamed_297
Genes (6): GMEB2, HSPA12B, IL6ST, KIAA0319L, MTMR3, RCSD1

Column: dmm-18-052290-TableS5.xlsx-Table_S9_related_to_Fig5H-Unnamed_298; dmm-18-052290-TableS6.xlsx-Table_S9_related_to_Fig5H-Unnamed_298; dmm-18-052290-TableS7.xlsx-Table_S9_related_to_Fig5H-Unnamed_298; dmm-18-052290-TableS8.xlsx-Table_S9_related_to_Fig5H-Unnamed_298; dmm-18-052290-TableS9.xlsx-Table_S9_related_to_Fig5H-Unnamed_298
Genes (6): APOL4, C1orf94, CDC25B, FST, SNAP25, SUCNR1
